Paper: PMC11498221
Source: Rummagene, which extracts columns of genes from supplementary tables. Genes are given as human symbols even where the study used another organism, and not in the table's order.

Column: sciadv.adp3170_sm.pdf-1-GENES
Genes (17): LIN28A KLF4 NOTO SOX2 FGF4 ACAN TBXT MYC SOX9 POU5F1 CRIPTO3 GAPDH NANOG FOXA2 TERT YWHAZ UTF1
